Source: Rummagene, which extracts columns of genes from supplementary tables. Genes are given as human symbols even where the study used another organism, and not in the table's order.

Genes (95): HK1 PKP1 ARL4D DUSP7 JMJD7 SH3BP1 NFKBIA GNA15 MREG SLC12A6 TRIM29 ZNF750 GPR87 FGFR3 PGLYRP3 IFFO2 SOWAHC HAS3 DLX3 GM2A KAZN S100A11 ANXA8 GRHL3 FAT2 RARG NECTIN4 KRT6A PAK6 IRF6 NCK1 RNF19B DSG3 ZNF385A SGK1 SACK1C FGFBP1 PRRG4 DENND2C DGKA NOD2 CAPNS2 NIPAL4 ABTB3 IPPK FEM1B KLC3 DUOXA1 ALDH3B2 SMAD3 SUSD4 YBX3 STARD5 CERS4 SDC1 TMEM154 TBC1D10A CERS3 SLC9A9 WDR47 KRT5 FHIP1A FAM110A GJB6 TNFAIP8 P2RY1 GJB5 HSPB1 TMEM79 CD9 FOXN1 S1PR5 ITPRIP BDKRB1 ARHGAP23 PLCH2 BICD2 NECTIN1 MAST4 SEMA4A RAB10 EXOC6B MCC SERTAD2 N4BP1 TBC1D2 BICC1 BAIAP2 HCAR2 PERP CAPN1 PTPN13 LTB4R2 BNC1 FRMD6
Column: 12575_2025_Article_305.nxml-Table_1-Gene_Symbol

Paper: PMC12831423
